Paper: PMC9849279
Source: Rummagene, which extracts columns of genes from supplementary tables. Genes are given as human symbols even where the study used another organism, and not in the table's order.

Column: 41467_2023_35937_MOESM6_ESM.xlsx-Dif_Expressed-gene_name
Caption: differential expression analysis (padj <0,05, fc ± 0,5) at each time point (Supplementary Data **3**)  Supplementary Data 3
Genes (665): AAMDC, ABCC10, ABHD12, ABI2, ACER3, ACOT8, ACP2, ACP6, ACYP1, ADGRV1, AFMID, AGGF1, AK1, AK2, AKIRIN1, ALG1, ALG6, ALG8, AMZ2, ANAPC4, ANKRD39, AP5M1, APEH, APMAP, AQR, ARAP1, ARHGAP39, ARHGEF10, ARL15, ARL6, ARMC8, ASS1, ATAT1, ATF7IP, ATG5, ATOX1, ATP11B, ATP5IF1, ATP6AP1, ATPAF2, ATPSCKMT, ATRAID, AUP1, BAK1, BARHL2, BBS4, BCKDHA, BDH1, BEST3, BET1L, BIRC7, BLOC1S4, BPTF, CAB39L, CACNG7, CACTIN, CALM2, CALML3, CAMK4, CAMKMT, CASD1, CASP2, CASP3, CASP8, CBLC, CCDC174, CCKAR, CCNC, CD9, CDA, CDC23, CDC42SE2, CDC6, CDH23, CDIPT, CDK11A, CELF3, CEP20, CEPT1, CERS2, CFAP20, CFAP92, CFDP1, CHD1, CHD1L, CHD5, CHERP, CHFR, CHML, CHMP2A, CHMP6, CHTF8, CIAO2B, CIB1, CIB2, CLCN1, CLEC2D, CLN3, CLN6, CLPX, CNBP, CNEP1R1, CNIH1, CNOT11, CNTN3, COA6, COG2, COL6A6, COMMD2, COMMD3, COMMD4, COQ10B, COQ3, COX5A, COX6B1, CPLANE2, CPT1A, CPTP, CRACR2A, CRAT, CRIPT, CSTB, CTSV, CWF19L1, CYP2A6, CYP2U1, DAD1, DAGLB, DBT, DCLRE1C, DCPH1, DCUN1D1, DDX4, DDX46, DEF8, DHPS, DHX58, DLX1, DMAC2L, DNAAF19, DNAAF5, DNAH14, DNAI1, DNAJB6, DNAJC5, DNAJC5B, DOLPP1, DPH2, DPH5, DPP3, DPY19L3, DRC3, DRD2, DUSP10, DUSP19, DVL2, DXO, DYM, DYNLRB2, DYNLT5, EARS2, ECE2, EFCAB11, EIF2AK1, EIF4B, ELAVL4, ELMOD3, ELOVL4, EMC1, ENKUR, ENSA, ENTPD5, EPB41, EPHB1, EPPIN, ERH, ESRP1, ESYT2, ETS1, EXOSC4, EXOSC8, EXT2, FAF2, FANCD2, FANCI, FBXL4, FDPS, FDX2, FIBP, FLVCR2, FNTA, FOXK1, FUZ, FXR1, GBE1, GCLM, GEMIN2, GET4, GID4, GIT2, GLT1D1, GNG12, GNL2, GPAM, GPATCH11, GPT, GSTM4, GSTO2, HACD2, HAGH, HCFC1, HDLBP, HEMK1, HGS, HINFP, HINT3, HMCES, HNRNPK, HNRNPUL1, HOXC12, HOXC6, HPRT1, HSD17B12, HSPA8, HTR1A, HYOU1, ICMT, IFT56, IKZF1, IMPDH2, INTS2, INTS3, IRF2BP2, ISCA2, ISOC2, ITPK1, KATNIP, KDM8, KIAA0513, KIF23, KIF26A, KIF3A, KPNA4, KRAS, KRIT1, LAMTOR2, LASP1, LCLAT1, LIMD1, LITAF, LMF2, LRIT3, LRRC23, LRRC40, LRRC9, LRRD1, LSM14A, LSM5, LTA4H, LYRM9, LYSMD1, MACO1, MAF1, MAP2K3, MAP2K5, MAP3K1, MARCHF6, MARK2, MCAT, MCM8, MCUR1, MDP1, MED1, MED11, MED17, MEIS2, MESD, METAP2, METTL22, METTL25, METTL4, METTL5, MEX3A, MFN2, MFSD11, MFSD12, MGRN1, MIF, MINDY1, MIOX, MLH1, MLLT10, MMP19, MOGAT2, MPDU1, MPG, MPHOSPH8, MPHOSPH9, MPI, MPV17L2, MRE11, MRM1, MRPL48, MRPS23, MSN, MTHFS, MTPAP, MTSS1, MTSS2, MX1, MX2, MYCBP, MYOD1, MZF1, NAA60, NCBP2, NDUFA2, NEK10, NELFB, NGFR, NIPAL4, NKX6-1, NKX6-2, NLRC3, NMRK1, NOTUM, NPHS1, NR2E1, NTAN1, NTN1, NUDT12, NUDT16, NUDT17, NUDT8, NUTF2, NXT1, NXT2, OCIAD1, ORC4, ORC5, OTUD6B, P2RX4, PAFAH1B1, PANK4, PAPOLG, PAQR3, PAQR6, PARL, PCDH11X, PCDH9, PCDHB14, PCGF2, PCID2, PCNA, PDCD6IP, PDE12, PDIA4, PDSS2, PDZRN4, PEX12, PEX13, PFDN5, PFN4, PGAP3, PGAP4, PGD, PGLS, PGPEP1, PGS1, PHOSPHO1, PI16, PIGG, PIGM, PIGS, PIGU, PIGV, PIGW, PIM1, PIM3, PIN4, PKD2, PLAA, PLCXD3, PLEKHA8, PLG, PLK1, PLPP4, PLPPR5, PLSCR1, PMM2, PMS2, PNKD, POFUT2, POU6F1, POU6F2, PPFIA2, PPOX, PPP1CA, PPP1R16B, PPP2R1A, PPP6R3, PRAF2, PRIM2, PRKACB, PRPF19, PRPF8, PSMC2, PSMC4, PSMD3, PSMG1, PTPA, PTPN1, PTPRG, PTPRH, PUS1, PXMP4, PYGO1, PYURF, QTMAN, RAB1B, RAB3GAP2, RAB8A, RABGGTA, RABL6, RAD1, RANBP3, RARS2, RBBP7, RBCK1, RBM19, RBPJ, RCC1, RCC1L, REC114, RECQL, REEP6, RERE, RFC4, RFX4, RGR, RGS3, RIC1, RNASEH1, RNF146, RNF150, RNF170, RNF31, RNFT2, RNLS, RPL22, RPL23A, RPL26, RPL35A, RPL7, RPL9, RPS12, RPS13, RRAGA, RRAGD, SAAL1, SAMD8, SAMHD1, SAP18, SAT2, SCAF4, SCLT1, SCNN1B, SDR16C5, SEL1L, SELENOI, SELENOS, SEMA5B, SERINC5, SERPINB3, SF1, SF3B4, SFT2D2, SH3KBP1, SHARPIN, SHFL, SIDT1, SINHCAF, SIRT4, SIX6, SKI, SLC15A4, SLC18A1, SLC18A2, SLC18A3, SLC1A1, SLC22A5, SLC25A46, SLC26A11, SLC29A1, SLC2A1, SLC2A13, SLC35B1, SLC35B3, SLC35B4, SLC35C1, SLC35H1, SLC38A10, SLC39A1, SLC43A3, SLC46A3, SLC49A3, SLC67A2, SLC6A14, SLC6A3, SLC6A5, SLC7A1, SLC8B1, SMARCA4, SMARCC2, SMC3, SMG7, SMIM7, SMPDL3B, SMYD2, SNRPA, SNX7, SOAT1, SOX2, SOX21, SP3, SPATA6, SPDEF, SPHK1, SPON1, SPR, SRD5A1, SRM, SRP19, SSR4, ST13, STAT6, STK33, STRADB, STT3B, STX18, STX6, SVOP, SVOPL, SYAP1, SYNGR2, SYNPR, SYNRG, SYT1, TBC1D13, TBC1D32, TBPL1, TBX2, TCAF1, TCAIM, TDP1, TDP2, TEAD3, TEX14, TFDP1, TGFB1I1, TIGAR, TLCD1, TLK2, TLX2, TM9SF1, TM9SF4, TMBIM4, TMC5, TMEM101, TMEM107, TMEM128, TMEM135, TMEM147, TMEM161B, TMEM18, TMEM181, TMEM184C, TMEM220, TMEM229B, TMEM245, TMEM258, TMEM33, TMEM45A, TMEM62, TMUB2, TOM1L2, TOP2B, TOX4, TP53RK, TPCN2, TPGS1, TPMT, TRA2B, TRAF1, TRAF2, TRAF3, TRAF5, TRAF6, TRAPPC1, TRAPPC10, TRAPPC12, TRAPPC2, TRAPPC2L, TRMT2A, TRMT2B, TRMT5, TRPM5, TRPM6, TSPAN3, TSPAN6, TSPO, TTI2, TTLL1, TTLL10, TTLL3, TTLL6, U2SURP, UBB, UBC, UBQLN4, UQCC1, USP2, USP47, USP48, UTP14A, VAMP2, VIRMA, VLDLR, VPS16, VPS28, VPS33B, VPS45, WARS1, WARS2, WASHC3, WDR33, WDR41, WDR53, WDR70, WDR82, WIPI2, WNT1, WRAP73, WWOX, XBP1, XIAP, XPO5, XRN2, YBX2, YIF1B, YIPF4, YLPM1, YOD1, YPEL2, ZC2HC1A, ZDHHC16, ZDHHC17, ZDHHC21, ZFYVE1, ZMAT5, ZNF143, ZNFX1, ZRANB2, ZUP1, ZWILCH

Column: 41467_2023_35937_MOESM6_ESM.xlsx-Dif_Expressed-human_homolog
Caption: differential expression analysis (padj <0,05, fc ± 0,5) at each time point (Supplementary Data **3**)  Supplementary Data 3
Genes (1105): AAMDC, ABCB6, ABCC10, ABCC3, ABHD12, ABHD13, ABHD4, ABI2, ACBD6, ACER3, ACIN1, ACOT8, ACP2, ACP3, ACYP1, ADAM9, ADD1, ADGRG4, ADGRV1, ADO, ADPRM, ADRM1, AFMID, AGAP1, AGAP3, AGGF1, AK1, AK2, ALDH2, ALG10B, ALG6, ALG8, ALPL, ALX4, AMZ1, ANAPC4, ANK1, ANKDD1B, ANKRD29, ANKRD39, ANOS1, ANP32E, AP1S2, AP2S1, AP3S2, AP5M1, APEH, APMAP, AQR, ARAP1, ARAP2, ARF1, ARGLU1, ARHGAP39, ARID1B, ARID4B, ARL6, ARL6IP1, ARL6IP5, ARPC4, ASIC4, ASS1, ASTL, ATAT1, ATG5, ATP11B, ATP23, ATP5IF1, ATP6AP1, ATP6AP2, ATPAF2, ATPSCKMT, ATRAID, AXIN1, AXIN2, B3GALT1, B3GALT5, B3GALT6, BAK1, BARHL2, BBS4, BCKDHA, BCL7B, BEST1, BEST3, BET1L, BICD1, BKGD, BLOC1S4, BNIP1, BORCS8, BPTF, BRD4, BTBD17, C12orf57, C1orf53, C2orf69, C9orf72, CAB39L, CACNA1S, CACNG7, CACTIN, CALM1, CALM2, CAMK4, CAMKMT, CASD1, CASP2, CASP3, CASP8, CATIP, CBFB, CBX3, CC2D1A, CCAR1, CCDC174, CCDC63, CCDC90B, CCNB2, CCNC, CCNH, CCNQ, CD151, CDA, CDC20, CDC23, CDC50B, CDC5L, CDC6, CDIPT, CDK1, CDK11B, CDS2, CDYL2, CELA1, CELSR2, CEP20, CEPT1, CERS2, CFAP144, CFAP20, CFAP410, CFAP92, CFDP1, CFL2, CHCHD10, CHD1, CHD1L, CHERP, CHFR, CHIC2, CHML, CHMP2A, CHMP6, CHP1, CHRNA2, CHRNA3, CHTF8, CIAO2B, CIB2, CIMIP2C, CKB, CLCN1, CLINT1, CLN3, CLN6, CLPX, CLYBL, CMPK1, CNBP, CNEP1R1, CNGA3, CNIH1, CNN2, CNN3, CNOT11, COA7, COG2, COL24A1, COL4A2, COL6A6, COMMD2, COMMD4, COQ10B, COQ3, COX5A, COX6B1, CPLANE2, CPLX1, CPO, CPT1A, CPT1B, CPTP, CRAMP1, CRAT, CRIPT, CRISP2, CRISP3, CRYL1, CSNK1D, CSRP1, CSTB, CSTF2, CTNS, CTSL, CTSV, CTTN, CWF19L1, CXXC1, CYB561D2, CYB5D2, CYLD, CYP2A6, CYP2B6, CYP2C18, CYP2U1, CYP3A4, CYP46A1, CYTH1, CZIB, DAD1, DAGLB, DBT, DCLRE1C, DCPH1, DDX10, DDX18, DDX27, DDX4, DDX46, DDX49, DEF8, DEGS2, DGCR8, DHPS, DISP1, DLX1, DMAP1, DNAAF19, DNAAF5, DNAH1, DNAI1, DNAJB2, DNAJB8, DNAJC24, DNAJC5B, DNASE2B, DOLK, DOLPP1, DPH2, DPH5, DPP3, DPP9, DPY19L3, DRC3, DRD3, DSCAML1, DTL, DUSP10, DUSP12, DVL3, DXO, DYM, DYNLRB2, ECE2, EFCAB11, EGR1, EGR3, EIF1AX, EIF2AK1, EIF4E1B, EIF4G1, ELAVL2, ELMOD3, ELOF1, ELOVL4, EMC1, EMC4, EMG1, EMSY, ENAH, ENDOU, ENKUR, ENSA, ENTPD5, EPHB1, EPN2, ERG, ERH, ERI1, ERMARD, ESF1, ESPL1, ESRP1, ESRRG, ESYT2, ETS2, EXOSC10, EXOSC4, EXOSC8, EXT2, F8A2, FAABTP, FAF2, FAM50A, FANCD2, FANCI, FANK1, FBXL2, FBXL4, FBXO32, FDPS, FDX1, FEZ2, FGFR1, FHL2, FHL3, FIBP, FIP1L1, FKBP2, FMO3, FNTA, FOXK1, FRRS1, FXR1, FZD10, GADD45GIP1, GATAD2A, GATC, GBE1, GBF1, GCLM, GCNT2, GDAP2, GEMIN2, GET4, GGACT, GGCT, GHITM, GID4, GID8, GINS2, GIT1, GLT1D1, GLUL, GNAL, GNL2, GOLT1B, GPATCH11, GPCPD1, GPHRA, GPN1, GPN3, GPT2, GPX8, GRAP, GRIA4, GRIK2, GSTM4, GSTO1, GTF2H1, H2AC1, HACD2, HAGH, HAT1, HCFC1, HCLS1, HCN4, HDLBP, HEMK1, HENMT1, HEY2, HGS, HHAT, HINFP, HINT3, HIVEP3, HMBS, HMCES, HMGB1, HMGB2, HMGCS1, HNRNPA2B1, HNRNPK, HNRNPUL1, HOXB7, HOXC4, HOXD9, HPRT1, HPS4, HPS5, HRAS, HSD17B12, HSPA8, HSPG2, HTR1A, HTR4, HVCN1, HYOU1, ICMT, IFT56, IGFALS, IMMT, IMPDH2, ING2, INTS2, INTS3, IQSEC1, IRF2BP2, IRX2, ISCA2, ISOC1, ISOC2, ITFG1, ITPK1, JAGN1, JKAMP, JOSD2, JPH3, KATNIP, KAZN, KCNA2, KCNB1, KCNC1, KCNC2, KCNK1, KCNK7, KDELR2, KDM8, KIAA0513, KIF23, KIF26A, KIF3A, KIF5B, KIRREL1, KLKB1, KPNA3, KRTCAP2, KYNU, LACTBL1, LAMTOR2, LASP1, LCLAT1, LCMT1, LENG8, LEO1, LIMD1, LIMS1, LIN52, LIN54, LIPT1, LITAF, LMF2, LMLN, LOXL4, LPGAT1, LRP4, LRRC23, LRRC40, LRRC74A, LRRC9, LRRD1, LRRN1, LSM14A, LSM5, LTA4H, LYRM9, MACO1, MAF1, MAGI3, MAP2K3, MAP2K5, MAP3K3, MAPK7, MARCHF6, MARK2, MARK3, MARS2, MAX, MBNL1, MBOAT2, MCAT, MCM8, MDC1, MDP1, MED1, MED17, MEIS2, MESD, METAP2, METTL22, METTL4, METTL5, MFN1, MFSD11, MFSD12, MFSD2A, MFSD6, MGAT1, MGRN1, MGST3, MIF, MINDY1, MIOX, MLH1, MLLT10, MLX, MLXIP, MMAB, MMD, MMP19, MOB2, MOGAT2, MOSPD2, MPC2, MPDU1, MPG, MPHOSPH8, MPI, MPV17, MRC1, MRE11, MRM1, MRNIP, MRPL13, MRPL48, MRPS17, MRPS23, MRTO4, MSN, MSTO1, MTCH1, MTERF4, MTHFS, MTSS1, MTSS2, MTTP, MTX2, MVK, MX2, MYF5, MYL12B, MYL9, MYRIP, NAA60, NANOS1, NCALD, NCBP2, NCK2, NDST2, NDUFA10, NDUFA12, NDUFA2, NDUFB11, NDUFS3, NEK10, NELFB, NELFCD, NEMP2, NEURL2, NFIA, NFIB, NFYA, NFYB, NIPAL4, NKRF, NKX1-1, NKX2-4, NKX6-1, NLN, NME6, NOG, NOP2, NOTUM, NPEPL1, NR2C2AP, NR2E1, NTAN1, NTAQ1, NTN1, NUDT12, NUDT16, NUDT17, NUDT8, NUDT9, NUTF2, NVL, NWD2, NXT1, NXT2, NYX, OMA1, OPN5, ORC4, ORC5, ORMDL3, OTOP3, OTUB1, OTUD6B, OXA1L, P2RX4, PAF1, PAFAH1B1, PAK1IP1, PANK3, PANK4, PANX3, PAPOLG, PAQR3, PAQR6, PARL, PAXIP1, PCDH1, PCDH11X, PCDH9, PCF11, PCGF2, PCID2, PCIF1, PCNA, PDCD6IP, PDE12, PDE1C, PDIA4, PDK2, PDSS2, PDZD4, PEX12, PEX13, PFDN5, PFN4, PGAM5, PGAP2, PGAP3, PGAP4, PGD, PGLS, PGPEP1, PGS1, PHAX, PHETA1, PHOSPHO2, PI15, PIAS2, PIGG, PIGM, PIGP, PIGQ, PIGS, PIGU, PIGV, PIGW, PIGZ, PIM1, PIN4, PKD2, PKD2L1, PLA2G15, PLAA, PLCXD3, PLD6, PLEKHA8, PLEKHF2, PLEKHG1, PLG, PLK1, PLPP3, PLPP4, PLSCR1, PLXNB3, PMM2, PMS2, PNKD, PNPLA2, POC5, POFUT2, POGK, POLD1, POLE4, POU2F2, POU4F3, POU6F2, PPFIA2, PPOX, PPP1CA, PPP1R16B, PPP1R3F, PPP2R1A, PPP3CB, PPP4R2, PPP6R3, PRIM2, PRKACB, PRKAR1B, PRKCD, PRMT7, PRPF19, PRPF3, PRPF40A, PRPF8, PSIP1, PSMC1, PSMC2, PSMC4, PSMD10, PSMD3, PSMD4, PSMD5, PSME3, PSMG1, PSMG2, PTAR1, PTPA, PTPN1, PTPN13, PTPRG, PUS1, PXMP4, QRFPR, QTMAN, QTRT1, RAB11FIP3, RAB12, RAB1A, RAB3GAP2, RAB5IF, RAB8A, RABGGTA, RABIF, RABL6, RAC1, RAD1, RANBP3L, RAPH1, RARS2, RASD1, RASEF, RASSF1, RBBP6, RBBP7, RBCK1, RBKS, RBM10, RBM17, RBM19, RBM25, RBMS1, RBPJ, RCBTB2, RCC1, RCC1L, RCE1, RECQL, REEP6, RERE, RFC4, RFFL, RFX4, RGS12, RGS3, RIC1, RIGI, RIMBP3C, RIOK2, RNASEH1, RNASEH2B, RNASET2, RNF146, RNF150, RNF170, RNF185, RNF31, RNF38, RNF8, RNFT2, RNLS, RNPS1, RPL10, RPL11, RPL22, RPL23A, RPL26, RPL35A, RPL7, RPL9, RPLP2, RPS12, RPS13, RPS15A, RRAGA, RTF1, RTL1, RTN4, RWDD4, RXFP2, SAAL1, SAMD8, SAMHD1, SAP18, SAP30BP, SASS6, SCAF4, SCLT1, SDC2, SDHAF2, SDR16C5, SDR9C7, SEC61G, SEL1L, SELENOI, SELENOS, SEMA5B, SENP8, SERBP1, SERINC5, SERPINB3, SETD3, SETD4, SF1, SF3B4, SFSWAP, SFT2D1, SFXN1, SGPP1, SH2D5, SH3BP5L, SH3KBP1, SHF, SIDT1, SIL1, SINHCAF, SIRT1, SIRT2, SIRT4, SIX3, SKI, SLC10A2, SLC15A4, SLC17A7, SLC18A1, SLC18A2, SLC1A1, SLC22A5, SLC25A46, SLC26A11, SLC29A1, SLC2A1, SLC2A13, SLC35B1, SLC35B3, SLC35B4, SLC35C1, SLC35E1, SLC35F2, SLC35H1, SLC38A10, SLC38A12, SLC38A9, SLC39A1, SLC41A3, SLC43A3, SLC45A2, SLC46A3, SLC49A3, SLC49A4, SLC60A2, SLC67A2, SLC6A12, SLC6A2, SLC6A5, SLC75A1, SLC7A1, SLC8B1, SMAP2, SMARCA4, SMARCC2, SMARCE1, SMC3, SMG7, SMPDL3B, SMTN, SMYD2, SNAP25, SNAPC1, SNRNP70, SNRPB2, SNRPC, SNRPG, SNX7, SOAT1, SOX14, SOX2, SOX21, SOX5, SP3, SPATA6, SPHK1, SPON1, SRD5A1, SREK1, SRM, SRP19, SRPK2, SRR, SRSF4, SSR4, ST13, STAT5A, STK24, STK33, STOM, STRAP, STT3B, STX18, STX1B, STX6, STXBP2, SUB1, SUMO3, SVOP, SVOPL, SYAP1, SYNGR2, SYP, SYT1, TAF3, TAF4, TAOK1, TARBP2, TBC1D13, TBC1D19, TBC1D32, TBP, TBX2, TCAF2, TCAIM, TCERG1, TDG, TDP1, TDP2, TDRD3, TEAD3, TEP1, TERT, TEX14, TEX261, TEX47, TFAP4, TFDP1, TFG, THUMPD1, TIA1, TLCD1, TLK1, TLX3, TM9SF1, TM9SF4, TMBIM4, TMC6, TMC7, TMEM128, TMEM135, TMEM147, TMEM161B, TMEM18, TMEM181, TMEM184A, TMEM184C, TMEM186, TMEM220, TMEM229B, TMEM230, TMEM245, TMEM258, TMEM33, TMEM38A, TMEM41B, TMEM45A, TMEM62, TMEM63A, TMEM64, TMEM86A, TMUB1, TMX2, TNIK, TNNI2, TNNT3, TOM1L2, TOMM22, TOP2B, TP53RK, TPCN1, TPCN2, TPM1, TPMT, TPPP3, TPRG1L, TRA2B, TRABD, TRAF2, TRAF3, TRAF4, TRAF5, TRAF6, TRAPPC1, TRAPPC10, TRAPPC12, TRAPPC2B, TRAPPC2L, TRAPPC4, TRIM2, TRMT2A, TRMT2B, TRMT5, TRPM2, TRPM6, TSHZ3, TSPAN9, TSPO, TSTD1, TTLL1, TTLL10, TTLL13, TTN, TTPAL, TUBA1C, TUBA3D, TUBB, TUT7, U2SURP, UBC, UBE2E2, UBE2I, UBE2S, UBE2Z, UBQLN1, UNC119B, UQCC1, UQCRH, USP26, USP48, USP6NL, USP8, UTP14C, VAMP2, VAV2, VIL1, VIRMA, VMA12, VPS16, VPS28, VPS45, WARS1, WARS2, WASHC3, WBP11, WDR33, WDR53, WDR70, WDR82, WEE1, WIPI2, WNT1, WNT4, WRAP73, WWOX, XBP1, XIAP, XPO5, XRN2, YBX1, YBX3, YIF1B, YIPF4, YIPF5, YIPF6, YLPM1, YOD1, YPEL2, YWHAE, ZC2HC1A, ZC3H8, ZDHHC16, ZDHHC17, ZDHHC2, ZDHHC21, ZDHHC24, ZDHHC3, ZDHHC7, ZFAND5, ZFR, ZMIZ2, ZNF106, ZNF142, ZNF207, ZNF236, ZNF333, ZNF679, ZNF706, ZNF714, ZNFX1, ZNHIT1, ZNHIT2, ZRANB2, ZUP1

Column: 41467_2023_35937_MOESM6_ESM.xlsx-Down-regulated-human_homolog
Caption: differential expression analysis (padj <0,05, fc ± 0,5) at each time point (Supplementary Data **3**)  Supplementary Data 3
Genes (380): AAMDC, ABI2, ACIN1, ACYP1, ADAM9, ADPRM, ADRM1, AGAP1, AGAP3, AGGF1, ALDH2, ALPL, ALX4, ANK1, ANKDD1B, ANKRD29, ANOS1, APMAP, AQR, ARAP1, ARF1, ARGLU1, ARID1B, ARID4B, ASS1, ASTL, ATAT1, ATP5IF1, AXIN1, AXIN2, BAK1, BARHL2, BCKDHA, BICD1, BKGD, BPTF, BRD4, CACTIN, CALM2, CC2D1A, CCAR1, CCDC63, CDC5L, CDC6, CDK11B, CELA1, CFAP144, CFDP1, CHCHD10, CHERP, CHMP2A, CHRNA2, CLINT1, CNBP, CNN2, CNN3, COL24A1, COL4A2, CPLX1, CPO, CRAMP1, CRISP2, CRISP3, CSRP1, CSTF2, CTSL, CTSV, CTTN, CXXC1, DDX27, DDX4, DDX46, DDX49, DGCR8, DLX1, DMAP1, DNASE2B, DSCAML1, DTL, DVL3, EGR3, EIF1AX, EIF4E1B, ELAVL2, EMSY, ENAH, ENKUR, EPHB1, EPN2, ERG, ESF1, ESPL1, ESRP1, ETS2, EXOSC10, FAF2, FAM50A, FANK1, FKBP2, FOXK1, FZD10, GADD45GIP1, GATAD2A, GIT1, GLUL, GNL2, GPT2, GTF2H1, H2AC1, HCFC1, HCLS1, HCN4, HDLBP, HEY2, HGS, HIVEP3, HMBS, HMGB1, HMGB2, HNRNPA2B1, HNRNPK, HNRNPUL1, HOXB7, HOXC4, HOXD9, HRAS, HSPA8, HSPG2, HVCN1, HYOU1, IGFALS, IMMT, IMPDH2, ING2, IRX2, JPH3, KATNIP, KAZN, KCNC1, KCNC2, KIAA0513, KIF23, KIF26A, KIF3A, KIF5B, KIRREL1, KLKB1, LASP1, LENG8, LEO1, LIN54, LSM14A, MACO1, MAGI3, MAP3K3, MARK2, MAX, MBNL1, MCAT, MDC1, MED1, MEIS2, METAP2, MLLT10, MLX, MLXIP, MMP19, MPHOSPH8, MPI, MRE11, MSN, MTSS1, MTSS2, MX2, MYF5, MYL12B, MYL9, MYRIP, NCALD, NCBP2, NCK2, NDUFA12, NELFB, NFIA, NFIB, NFYA, NFYB, NKRF, NKX1-1, NKX2-4, NKX6-1, NME6, NOTUM, NPEPL1, NR2E1, NTN1, NUDT9, NVL, NYX, PAF1, PAFAH1B1, PAXIP1, PCDH1, PCDH11X, PCDH9, PCF11, PDCD6IP, PDE1C, PDZD4, PGD, PHAX, PHETA1, PIAS2, PIM1, PIN4, PLEKHG1, PLG, PLPP3, PLSCR1, PMM2, POU2F2, POU4F3, POU6F2, PPFIA2, PPP1R16B, PPP4R2, PRKAR1B, PRKCD, PRPF3, PRPF40A, PRPF8, PSIP1, PSMC1, PSMC2, PTPN13, PTPRG, QTRT1, RAB8A, RABL6, RAC1, RAPH1, RASD1, RASEF, RASSF1, RBBP6, RBCK1, RBM10, RBM17, RBM19, RBM25, RBMS1, RBPJ, RCC1, RERE, RGS3, RIGI, RIMBP3C, RIOK2, RNASEH1, RNASET2, RNF150, RNF38, RNPS1, RTF1, SAP30BP, SASS6, SCAF4, SCLT1, SDR9C7, SEL1L, SELENOS, SEMA5B, SERBP1, SF1, SF3B4, SFSWAP, SH2D5, SH3BP5L, SH3KBP1, SHF, SIX3, SKI, SMAP2, SMARCA4, SMARCC2, SMARCE1, SMC3, SMG7, SMTN, SNAP25, SNRNP70, SNRPB2, SNRPC, SOX14, SOX2, SOX21, SOX5, SP3, SPON1, SREK1, SRPK2, SRR, SRSF4, ST13, STAT5A, STOM, STX1B, SYAP1, SYT1, TAF3, TAF4, TAOK1, TARBP2, TBX2, TCERG1, TDG, TDRD3, TEAD3, TEX14, TFDP1, TFG, TIA1, TLK1, TLX3, TMEM184C, TNIK, TNNI2, TNNT3, TOP2B, TPM1, TPPP3, TRA2B, TRAF2, TRAF3, TRAF4, TRAF6, TRIM2, TRMT2A, TSHZ3, TSTD1, TTLL13, TTN, TUBA1C, TUBA3D, TUBB, U2SURP, UBC, UBE2S, UBQLN1, UQCRH, USP6NL, UTP14C, VAMP2, VAV2, VIL1, VIRMA, VPS16, WARS1, WBP11, WDR33, WDR70, WNT1, WNT4, XRN2, YBX1, YBX3, YLPM1, YPEL2, ZC2HC1A, ZC3H8, ZFR, ZMIZ2, ZNF106, ZNF142, ZNF207, ZNF236, ZNF333, ZNF679, ZNFX1, ZRANB2

Column: 41467_2023_35937_MOESM12_ESM.xlsx-Posterior_Genes-symbol
Caption: a FOXG binding site motif on their CREs (Supplementary Data 8), such as: egrl-164, sp52**9**  Supplementary Data 9
Genes (170): AASDH, ABCA10, ABCG5, ABHD4, ACTR6, ADGB, ANK1, ANK3, ARFRP1, ARPC4, ASTL, ATP1B1, BEST3, CA10, CALM1, CASD1, CATIP, CBX3, CDC50B, CETN2, CFAP276, CFAP299, CFAP410, CIC, CIMAP3, CLPB, CLSTN3, CNBD1, COLEC12, COPB1, CRAT, CTH, CYP2B6, CYP2C18, DDX43, DDX46, DDX55, DHX8, DMAP1, DNAH5, DNAJA1, DNM1, DRC4, EIF3E, EIF3K, EIF4A1, EIF4G3, EPPIN-WFDC6, ESD, ETHE1, FBXO45, FGFRL1, FKBP6, FLOT1, FRMD5, GABPA, GATC, GGT7, GLG1, GLIPR2, H2AZ1, HHAT, HINFP, HTR1A, JOSD2, KCNMA1, KIF3A, KTI12, LAPTM4A, LNX2, LRRC74A, LRRIQ3, MAN2A1, MAP3K3, MCMDC2, MED14, METTL25, METTL2A, MLPH, MOB1B, MOCS1, MRPS14, MTCH2, MTMR14, MYL12B, NAGK, NDUFA8, NFIB, NKIRAS1, NLN, NOG, NPHS1, NSF, ODAD2, PARN, PARVB, PCBD2, PCK2, PCSK1, PCYT1B, PEDS1-UBE2V1, PEX13, PIAS1, PIP4P2, PKM, POLR2C, PPP2R5E, PRDM9, PRKCB, PRMT8, PSMD12, PSMG1, R3HDML, RAB2A, RAB4A, RAB7A, RAPGEF1, RAPH1, RASSF8, RBMS1, RFX1, RICTOR, RNF7, RPAP3, RSRC2, RTL1, SEC22B, SHOC2, SHOX2, SLC11A2, SLC18B1, SLC36A3, SLC7A11, SLC9A8, SNAP29, SNF8, SNRPA1, SNRPG, SRSF1, STKLD1, SYNE1, TAF12, TBC1D23, TERT, TFAP4, TFPI, TGFBRAP1, THAP12, TMED7, TRA2B, TRAF3, TRAF4, TRAF5, TRAF6, TRMT13, TRPM3, TSLIG3A, URM1, USP5, VAMP2, VCP, WDR31, WDR53, XPO1, XPOT, YBX1, YME1L1, YRDC, ZNFX1, ZPR1

Column: 41467_2023_35937_MOESM12_ESM.xlsx-Posterior_BP-symbol
Caption: a FOXG binding site motif on their CREs (Supplementary Data 8), such as: egrl-164, sp52**9**  Supplementary Data 9
Genes (55): AASDH, ANK3, ARPC4, ATP1B1, CALM1, CASD1, CFAP410, CLPB, COPB1, DNAH5, DNAJA1, DNM1, DRC4, EIF3E, EIF3K, ESD, GATC, GLG1, JOSD2, KIF3A, MED14, NDUFA8, NPHS1, NSF, PARN, PARVB, PEX13, POLR2C, PRKCB, R3HDML, RAB2A, RAB4A, RAB7A, RAPH1, RICTOR, RNF7, SEC22B, SLC7A11, SNF8, SNRPG, TBC1D23, TFPI, TGFBRAP1, TMED7, TRAF3, TRAF4, TRAF5, TRAF6, TRMT13, URM1, USP5, VCP, XPO1, XPOT, YBX1

Column: 41467_2023_35937_MOESM12_ESM.xlsx-Posterior_MF-symbol
Caption: a FOXG binding site motif on their CREs (Supplementary Data 8), such as: egrl-164, sp52**9**  Supplementary Data 9
Genes (69): AASDH, ABCA10, ADGB, ANK3, ARFRP1, ARPC4, ASTL, ATP1B1, BEST3, CA10, CALM1, CTH, DDX43, DDX55, DHX8, DNAH5, DNM1, EIF3E, EIF3K, EPPIN-WFDC6, ESD, FKBP6, GATC, HTR1A, JOSD2, LNX2, MAN2A1, MED14, METTL2A, MOB1B, MOCS1, NDUFA8, NKIRAS1, NSF, PARN, PCBD2, PCK2, PEDS1-UBE2V1, PEX13, POLR2C, PRKCB, PRMT8, R3HDML, RAB2A, RAB4A, RAB7A, RAPH1, RICTOR, RNF7, SLC7A11, SLC9A8, SNRPA1, SNRPG, TAF12, TFPI, TRA2B, TRAF3, TRAF4, TRAF5, TRAF6, TRMT13, URM1, USP5, VCP, XPO1, XPOT, YBX1, YME1L1, ZPR1

Column: 41467_2023_35937_MOESM12_ESM.xlsx-Anterior_Genes-symbol
Caption: a FOXG binding site motif on their CREs (Supplementary Data 8), such as: egrl-164, sp52**9**  Supplementary Data 9
Genes (169): A2ML1, ABL1, ABLIM1, ABR, ADAMTS9, ADGRL3, AGBL4, ALDOA, ANK1, ARHGAP26, ARMC2, ATP10A, ATP1B2, BAK1, BCO2, BLTP3B, CACNA1S, CALB2, CALM2, CAMK1, CAMK2D, CCDC146, CDC50B, CDKL2, CFAP46, CNGA1, CNGA3, COQ7, CPN2, CTDSPL, CWF19L2, DCTN1, DHDH, DIRAS2, DLG2, DNAH17, DNAH9, DNAJC22, EGR1, EHD1, EML6, ENDOV, EPS8L1, ERLEC1, ETNPPL, FAM151B, FMNL2, FRMD5, GABBR2, GALNT1, GCDH, GLI2, GLIPR2, GNAI3, GRM1, HCRTR2, HEXB, HID1, HTR1A, HTR2A, HTR4, ILF2, ITPKB, IVNS1ABP, KIAA0319L, KIAA0513, KIDINS220, KIF6, KMT5B, KYNU, LDB3, LHX5, LIMS1, LRRC4B, MAPK13, MAPK15, MAPK3, MARK2, MFSD12, MIB2, MPEG1, MTMR3, MYG1, NADK, NAPRT, NAV2, NGEF, NMBR, NMUR2, NR1I2, OSBPL1A, OTOP3, PABPC3, PANX3, PARP3, PCDH11X, PCDH11Y, PCLO, PDE11A, PDZD4, PI16, PIP5K1C, PKD1L2, PKN2, PLA2G15, PLPP1, PPM1A, PPP1CA, PPP1R9B, PPP3CA, PRELID1, PRKAG1, PRKG1, PSIP1, PSMB2, PTK7, QRFPR, RALBP1, RAPGEF2, RBFOX1, RELCH, RGL4, RPL18A, RPSA, RTN4R, RUBCN, RUNX1, SARAF, SARM1, SCLT1, SCRIB, SDF2, SH3GL3, SLC30A3, SNAP25, SP4, SPATA18, SPCS3, SPON1, STK4, SVOP, THRB, TMEM94, TPD52, TRAF2, TRAPPC6B, TRPA1, TRPC3, TRPM2, TSPAN6, TTC6, TUBA1C, TUBD1, TULP2, TULP4, UBE2H, UBTD2, ULK3, USP26, USP40, VLDLR, WDR53, WDR54, WDR59, WDR70, XYLT1, ZDHHC3, ZMIZ2, ZMYM1

Column: 41467_2023_35937_MOESM12_ESM.xlsx-Anterior_BP-symbol
Caption: a FOXG binding site motif on their CREs (Supplementary Data 8), such as: egrl-164, sp52**9**  Supplementary Data 9
Genes (55): A2ML1, ABR, ARHGAP26, BAK1, BCO2, CACNA1S, CALB2, CAMK1, CNGA3, COQ7, DCTN1, DNAJC22, EGR1, EHD1, FMNL2, GABBR2, GALNT1, GLI2, GNAI3, GRM1, HCRTR2, HEXB, HTR4, ITPKB, MAPK3, MARK2, MIB2, MTMR3, NGEF, NMBR, PCDH11X, PCDH11Y, PIP5K1C, PKD1L2, PKN2, PLPP1, PPP1CA, PPP1R9B, PPP3CA, PRKAG1, PRKG1, PTK7, QRFPR, RALBP1, RBFOX1, SARAF, SCLT1, SCRIB, SH3GL3, SP4, STK4, TRPC3, TUBA1C, VLDLR, XYLT1

Column: 41467_2023_35937_MOESM12_ESM.xlsx-Anterior_MF-symbol
Caption: a FOXG binding site motif on their CREs (Supplementary Data 8), such as: egrl-164, sp52**9**  Supplementary Data 9
Genes (72): A2ML1, ABR, AGBL4, ARHGAP26, ATP10A, BAK1, BCO2, CACNA1S, CALB2, CAMK1, CDKL2, CNGA1, CNGA3, COQ7, CTDSPL, DIRAS2, DNAH17, DNAJC22, EGR1, EHD1, ETNPPL, GABBR2, GALNT1, GLI2, GNAI3, GRM1, HCRTR2, HEXB, HTR4, ILF2, ITPKB, KIF6, KMT5B, MAPK3, MARK2, MIB2, MTMR3, NAPRT, NGEF, NMBR, PCDH11Y, PDE11A, PDZD4, PI16, PIP5K1C, PKD1L2, PKN2, PLA2G15, PLPP1, PPP1CA, PPP1R9B, PPP3CA, PRKAG1, PRKG1, PSMB2, PTK7, QRFPR, RPSA, SARAF, SCLT1, SDF2, SH3GL3, SP4, SPCS3, STK4, TPD52, TRPC3, TUBA1C, TUBD1, UBE2H, VLDLR, XYLT1
